Gene lists read by software from the paper's tables and supplementary files (Rummagene). Names were converted to human gene symbols, whatever the organism studied; row order is not kept.

Genes (10): RPS13 RPS21 RPS18 RPS16 RPS20 RPS17 RPS23 RPS24 RPS19 RPS15
Column: plants-09-00860.nxml--Sample_No_1
Caption: in dried J. procumbens was estimated to range from 0.22 to 1.38 mg/g (w/w) (**Table 1**)  Justicidin B content in J. procumbensS25S26S27S28S29S30S31S32 #S33 #S34 #S35 #-

Genes (7): RPS28 RPS26 FAU RPS27 RPS29 RPS25 HTR1E
Column: plants-09-00860.nxml--Sample_No_2
Caption: in dried J. procumbens was estimated to range from 0.22 to 1.38 mg/g (w/w) (**Table 1**)  Justicidin B content in J. procumbensS25S26S27S28S29S30S31S32 #S33 #S34 #S35 #-

Paper: PMC7411763
